Source: Rummagene, which extracts columns of genes from supplementary tables. Genes are given as human symbols even where the study used another organism, and not in the table's order.

Genes (312): CD99 BMP8A CCL20 INHBB CXCL10 CXCL9 EDN1 CXCL12 APOA2 LAMA3 LPAR1 IL16 SPP1 PCDHGA7 PCDHGA8 GRN CD55 CXCL2 DSC2 TNFSF11 COMP EFNA2 BMP8B NGF LAMC1 BMP4 WNT5B GAS6 SEMA6B EFNB3 SLIT2 IGFL3 BMP5 SEMA7A COL6A2 TNF FLRT2 LAMB2 IFNA6 CADM3 MPZL1 THBS1 LPAR2 SEMA6D COL4A2 BMP2 HGF CD40LG GDF2 PCDHA10 SIRPG VEGFC PCDHGA10 FN1 FGF1 CCL16 COL6A1 SIGLEC1 PDGFC INHBE THPO LAMA4 IL7 LEP WNT11 CXCL13 CCL17 CCL14 PLAU AGRN PGF LTA INSL3 FLRT3 IGFBP3 TNFSF14 TNFSF15 AREG FGF21 POSTN CCL1 CLEC2D CD1D ENTPD1 F2 RARRES2 CCL28 LAMB3 APOB LGALS9 PCDHGA12 SLURP1 GJA5 SEMA3F LRFN4 CD6 CXCL16 FLRT1 EFNA5 JAM2 COL3A1 VEGFA AGT SEMA4G PVR EFNA4 CGA COL4A4 NRG1 NRXN3 CX3CL1 IGF1 SEMA3G CD96 CD8A PTPRM CCL7 CD69 SLITRK5 ANGPTL1 PCDHB14 PCDHB5 TNFSF13B HSPG2 EFNB2 CDH5 CD34 CCL4 NRXN1 TGFB2 TGFB1 IFNA1 NAMPT CADM1 JAM3 APOA1 TNFSF4 PPIA THY1 RELN SEMA3B CRTAM VWF NFASC TAX1BP3 SEMA3C CXCL1 COL1A2 BMP10 CCL2 F11R ICAM5 ANGPTL2 PDGFB WNT5A NTF3 IFNA7 C3 TNFSF18 ADORA3 LAMB1 PECAM1 SELL CSPG4 PTN ANGPT1 PSAP TENM3 SELPLG TGFA ANXA1 XCL2 LAMC2 LAMC3 SEMA5A APOE VEGFB CALCB CHAD LRRC4B JAG2 PTPRC GDF9 NECTIN2 IFNW1 CCL22 MPZ CDH2 DLL1 IFNA14 SDC1 PRL PLG XCL1 FCER2 SEMA6A CNTN1 CDH1 IL18 CLDN11 SEMA4C CSF1 IHH VTN PCDHB2 JAG1 APP FGF7 PCDHGB7 NRXN2 PTPRS DLL4 OCLN WNT2B PROS1 EFNB1 EGF SEMA3E MMP2 TNFSF13 LAMA5 CXCL8 CCL13 IL33 TNFSF12 CD86 LAMA2 TGFB3 CLDN2 PDGFA TNN WNT4 COL4A1 GJA1 GDF7 GDF11 NECTIN1 INHBA PCDHA3 FLT3LG CDH12 NTN1 COL1A1 GJC1 LPAR3 NCAM1 MICA CCL21 FGF2 PRNP GDF15 SDC2 PDGFD CD46 EPGN GZMA IL37 PCDHGB6 PCDHB13 CD274 INHBC CD80 ADM SEMA4A IL25 GDF5 PCDHB16 PCDHB1 MIF WNT10A INS CCL19 PCDHB7 THBS3 SHH CLDN3 CD209 ANGPTL4 CXCL6 VIP COL6A3 FGF5 CEACAM1 PTHLH KNG1 CLEC2B ICAM1 MADCAM1 ICAM2 TGM2 FGF6 TNXB NTN4 ANGPTL3 SEMA4D KLK1 LAMA1 TNFSF10 IL34 THBS2 ULBP1 GNRH1 IL1B CCL24 GDF10 PCDHB8 CLDN1 NECTIN3 ESAM IAPP CCL5 IFNB1
Column: Table1.xlsx-21-Unnamed_2

Genes (279): CLSTN1 FLRT3 FLRT2 PRLR ENTPD1 PARD3 RXFP1 PPARD PCDHB1 PTPRS F11R CD99 ADGRG6 CD209 PCDHA3 CXCR4 EPHB2 ACKR2 CD99L2 ESAM PTH1R TSHR FZD8 CEACAM1 F2R PLXNA4 RXFP4 ADGRA2 SELL CCR4 CX3CR1 CDH2 TIGIT JAM2 PODXL CD22 TNFRSF18 CD36 LEPR PTPRC PTGER4 FZD4 EDNRB KLRB1 FZD2 TYRO3 FGFR1 TNFRSF11A CD274 APOBR AR TNFRSF1B IL1R2 EPHA2 PCDHB7 TNFRSF25 TNFRSF10B C3AR1 FZD7 ERBB3 FZD5 PILRB PTGER2 NTRK2 CNR2 CYSLTR2 NECTIN2 CHRNB4 EPHA4 ADGRG1 HAVCR2 CMKLR1 PTGER3 ADORA3 SORL1 SORT1 PPARG P4HB LTBR ACVR2B GRIK3 NLGN2 CLDN3 EPB41L1 TNFRSF14 NOTCH1 PTGIR BDKRB2 FZD9 XCR1 CLSTN2 SDC1 SCTR CADM4 PCDHGA12 GNRHR PTGDR NR1H2 TNFRSF10A PDGFRA PLXNB1 CCR2 CD28 FZD6 KDR VIPR1 CNR1 PCDHGA7 CD34 PLXNA2 SELP EPHB3 MERTK NECTIN3 CXCR5 JAM3 NR1H3 PCDHB8 CXCR2 F2RL2 IGFLR1 GPR37L1 GP6 ADGRL2 CD72 ADORA2B PCDHGA8 IGF1R VCAM1 DSG1 CCR5 LTB4R NOTCH2 SV2A PTGFR FLT4 MCAM TNFRSF11B FZD3 ACKR1 NCAM2 CDH5 CYSLTR1 ADGRB2 GRIK2 PCDHGB6 NECTIN1 GPR37 PCDHB5 PCDHB13 FGFR4 EPHA3 CDH1 RXFP3 TNFRSF12A NTRK3 TNFRSF1A AGTR1 CEACAM5 TEK CD40 CSF1R DSG2 NR3C2 ACVR2A EGFR MADCAM1 ADORA2A EPHB4 CALCRL ROBO1 PLXNA3 CHRNB2 NTRK1 VLDLR TNFRSF21 PLAUR EDNRA CADM1 JAG1 FLRT1 PTPRD ADGRL3 CLDN2 LRRTM4 UNC5B FPR1 ADGRE2 TGFBR2 MRC1 ABCA1 PLXNC1 DAG1 CD47 GJC1 PDGFRB CD226 EPHB6 CXCR1 MPZL1 CD74 TNFRSF4 PLXND1 SPN CXCR6 PDCD1 PPARA ADGRL1 FPR3 ADORA1 EPHA1 ALCAM MET AXL NR1I2 PLXNB2 CLDN1 GRM7 CD38 PCDHA10 INSR PCDHB2 PCDHB16 FLT1 CLDN11 F2RL1 FZD1 PTPRF ACKR3 NCAM1 GJA5 BSG NOTCH3 CCR3 NR1H4 NGFR CDH11 MPZ TNFRSF13C MPL VIPR2 FGFR2 FLT3 ITGAL CCR6 KLRG1 OCLN SDC2 CD4 PTPRM PCDHB14 PCDHGA10 F2RL3 CHRNG TNFRSF17 NUCLEOLIN PLXNA1 FPR2 CCR7 ESR1 RORC RXFP2 GJA1 CADM3 SDC3 RORA CHRNB1 TLR4 PVR PECAM1 ADGRE5 PCDHGB7 PILRA CLSTN3 CD44 TMEM219 EPHA8 FGFR3 KLRK1
Column: Table1.xlsx-21-Unnamed_3

Genes (252): PECAM1 RAET1L FGF6 ANGPTL3 CLEC2B IL25 HGF CD69 RELN CXCL16 CEACAM1 PYY PCDHGA12 GDF2 CXCL2 PDGFD GJA1 LAMA5 NFASC COL6A2 EFNA4 C3 IAPP SEMA3C INHBE TGM2 LAMC1 SEMA6B THBS1 FN1 COL4A1 KNG1 PCDHB7 INHBB EFNB2 PLG MIF SEMA5A SEMA4C INSL3 NTN4 WNT4 ANGPT1 IFNB1 VEGFB COL4A2 NRXN2 CXCL12 PTN TNFSF14 FGF7 SFTPD CDH1 MDK RARRES2 LGALS9 CDH5 POSTN LAMB1 LAMA1 NPPA CLEC2D GAS6 ULBP1 THY1 LAMA4 APP CD34 EFNA1 AGT CNTN1 GZMA TGFA NGF LAMA3 CXCL13 PTPRM NECTIN2 SDC1 PCDHB1 ANGPTL1 CD96 GRN CXCL10 CADM3 CCL14 NTF3 CCL17 CCL16 CD40LG CSF1 SIGLEC1 CDH2 SEMA4D JAG2 LAMC2 CXCL8 PTPRS TNFSF12 NRG1 CSPG4 CXCL6 BMP8B OCLN CCL2 INHBA FGF2 SEMA3F SPP1 APOB COL1A2 ESAM TNFSF15 BMP5 SEMA6A ANXA1 SELL WNT11 LPAR1 AREG IL31 LAMB2 COL6A1 EFNA2 JAG1 CD99 CLDN3 LRFN4 CALCA PCDHGB7 WNT3 DSC2 GDF15 ADORA3 CD46 GDF9 EDA SELPLG COMP MPZ JAM2 PCDHGA8 CXCL9 LPAR2 NCAM1 LEP TGFB3 PLAU TGFB1 SLIT2 CCL22 IFNA7 CCL19 ANGPTL4 NECTIN1 BMP2 LAMA2 SLITRK5 PROS1 VEGFC CD1D F2 SEMA4G SDC2 LRRC4B CLDN2 TGFB2 THBS2 PDGFC MPZL1 PRNP VEGFA THBS3 ICAM5 COL3A1 SEMA7A LTA PDGFA SEMA6D F11R WNT5B EDN1 COL6A3 CCL21 CLDN1 CD8A CD209 COL4A4 CLDN11 IFNA6 IL16 JAM3 TNF ADM GJA5 IFNW1 DLL4 MMP2 NAMPT WNT5A EFNB3 SIRPG PGF SEMA4A AGRN IGFL3 CCL5 WNT10A CD55 CADM1 PPIA TNFSF13B GDF7 PVR ICAM1 SEMA3B DLL1 CD86 NECTIN3 CCL4 DSC3 VTN INHBC HSPG2 COL1A1 XCL2 ICAM2 GDF10 XCL1 GDF5 FGF19 IGF1 TNXB CCL20 IL7 TNFSF10 FLRT2 ANGPTL2 TENM1 LAMC3 NRXN1 APOA1 PDGFB EFNB1 VWF ENTPD1 IFNA1 C5 CGA FCER2 MICA IGFBP3
Column: Table1.xlsx-22-Unnamed_2

Genes (211): CD34 PCDHB1 NECTIN1 ROBO1 CADM4 LTB4R CEACAM5 NECTIN2 UNC5B PTGER4 CLDN1 TNFRSF1B PPARA KLRK1 PILRB CD99 ADGRE5 CALCRL PLXNB2 SELL ADORA1 CLDN11 CD40 CLDN3 PILRA GRIA1 EPHA1 CD38 NR1H3 ADGRL1 FLT4 AGTR1 NUCLEOLIN EPHA3 FZD2 TNFRSF12A FZD1 PPARG CCR5 PTGER2 RORA NCAM1 IGFLR1 TYRO3 NOTCH2 RXFP4 FLT1 XCR1 CD209 CCR7 TLR4 CD72 TIGIT SPN F2R HAVCR2 C3AR1 CD99L2 OCLN PTPRD NOTCH1 CD4 NTRK3 NR1H2 NECTIN3 PTGFR AR PODXL DSG2 EDAR ACKR1 LTBR CDH11 CDH2 CD36 PLAUR EDNRB PLXNA3 CSF1R NPR1 TNFRSF10B DAG1 PLXNA2 FPR3 KLRB1 PCDHGA8 ADGRA2 NPY1R ADGRL3 FGFR3 SDC3 PDGFRB CCR1 GJA5 SELP PECAM1 CLDN2 PDGFRA TNFRSF10A FLRT2 TMEM219 CLSTN1 MPZL1 PVR PCDHGB7 IGF1R TNFRSF25 LRP1 ADGRE2 FPR2 P4HB JAM2 KDR LEPR BSG CD44 ADORA3 RXFP3 CDH1 FZD4 CD74 GRM7 CEACAM1 TGFBR2 FZD7 JAG1 ENTPD1 BDKRB2 SDC1 FPR1 KLRG1 ADGRG6 GP6 ADGRL2 ACKR3 EPHA4 SDC4 ERBB3 MPZ CD226 CXCR4 EPHA2 SORT1 EPHB4 TSHR TNFRSF21 PTPRM CCR6 JAM3 GPR55 NPY2R PLXNA4 MET CADM1 CNR2 TEK RORC ABCA1 ITGAL PTPRS FGFR4 ESAM MCAM TNFRSF1A MERTK PLXNA1 FZD5 F2RL1 GJA1 NR3C2 VCAM1 FGFR1 PTPRF TNFRSF13C PLXNC1 ACKR2 EGFR APOBR PLXND1 CD47 CMKLR1 PTGIR FGFR2 CADM3 PCDHB7 EPB41L1 SDC2 FZD6 PLXNB1 CD28 ADGRG1 CYSLTR2 CLSTN2 CLSTN3 TNFRSF14 PARD3 NOTCH3 NR1H4 NGFR CNR1 EPHB6 PCDHGA12 PPARD FZD8 AXL NLGN2 CXCR6 SORL1 F11R CDH5 C5AR1
Column: Table1.xlsx-22-Unnamed_3

Genes (610): HMGCS2 TSC22D3 COL4A1 IDH3B GALK1 ERICH5 FLNA LGALS3BP PTP4A3 IGFBP4 POLR3K CLTRN ENO3 GPT CRYM JDP2 RIDA ASPN ARSL FAM162A IKZF1 ZFP36L2 MT1E CYBA VCAN EHBP1L1 L3HYPDH VAMP3 EGR1 LGALS1 ADAMTS1 ANPEP C1orf122 CCL20 CRISPLD2 AADAC ADH6 IFIT2 BCAM MPRIP CYBB FSTL1 ALDH1A1 PODN PLTP HTRA1 SLC35G1 TMT1B CYP2C18 CHP1 RBMS3 KRT23 GSTP1 S100A11 DPYSL2 EBP COL3A1 PIK3R3 CORO1A GRPEL1 GRK5 SPON2 GDA MT-ND3 SOD3 HGD FRZB TNXB GGT5 STAT1 CENPX BAIAP2L2 MT-ND4 SULF2 NDUFB9 PHGDH PLEKHO1 PDK4 GLYCTK ALDOC APOA2 COL5A1 IL32 NOTCH3 CYC1 PTGIS ANKRD37 CXCL8 TMSB4X ISG15 UGDH CD163 LMO2 IGFBP7 TSPAN6 COL6A3 EPAS1 HRG HCLS1 MAFB PRDM1 ATF3 GGCX LBP BTG2 STK17B APOE BDH1 COL1A1 DECR1 GLS2 TNS3 ACO1 PAH SLC25A10 PDGFRA IFT80 HSD17B13 FOXA3 MAT1A CES3 KCNAB2 PTPRM LRRC59 UGT2B4 FXYD6 DIO1 AFM SLCO1B1 RFNG GPX3 TXNDC5 PLG IGFBP1 PLXND1 ETS1 AMBP TMEM92 ELN MYL9 ECHS1 PRAP1 MT-CO3 QPRT EPS8L2 APOM NHERF1 INSIG1 GJB1 MS4A7 CLU VIM PIK3IP1 CD14 CTSC FN1 SLC38A2 TPM4 HSPG2 TMEM123 SLFN5 GIMAP4 DCXR CD34 ANGPTL3 NEURL1B TSLIG3A CLDN5 HABP2 HTATIP2 LAMP2 ATP5PD CTDSP2 LEPR PLPP3 PLAT IFT20 ADH1A IER3 SRGN LMCD1 SLC7A2 PDCL3 YIF1B AQP1 DEPP1 CD55 COL4A2 ARHGDIB RAB5IF TPM2 PGRMC1 GSTO1 CP MXRA7 CCL19 CPS1 SAT1 DCDC2 SOD1 NRP1 LTBP2 SLC10A1 LTBP4 MTFR1 ACAA2 SERPIND1 FCER1G PEA15 COLEC11 RTKN MMP2 BHLHE40 LOXL4 PLD3 LUM PMF1 COL6A1 GPSM3 MX1 LEAP2 MGP MT-ND2 APOC3 DPT MCAM APOC2 GSR BAAT UQCRC1 TF TGM2 TUBB4B PLOD2 CHCHD10 CYP1A1 PTGR1 TYROBP AXL SPATS2L ANK3 TMT1A DDX17 SDS SNTB1 ACOX1 CHI3L1 NNMT ANG SERPINA4 IMPA2 SEPTIN8 ADAMTS2 TIMP3 PCK1 IFNGR1 LCP1 ALDOB ALDH1B1 RDH5 PDGFRB THEMIS2 PON3 S100A6 VWA1 SOD2 FGG H2AC6 SLC17A3 THY1 ID4 MIF CD74 EPHX1 ADM SMAP2 PCBD1 CCL21 OTC C1QC GPNMB EFEMP1 FTL MPEG1 CYP2E1 SLC17A1 YBX3 TIMP1 MT-ND6 MT-ND4L RIN2 HMGCL ACTB SERPINA6 DDIT4 CCN2 VWF SH3BGRL3 RBP4 GLUL PPP1R9B ACTA2 TAT STARD10 IL1R1 GC PIGR CAVIN3 CARNMT1 MFAP4 MT-ATP6 C1QTNF1 ITGB2 TGFBR2 BCKDHA LIME1 C1QA TSPAN8 FBLN5 ANXA4 PEBP1 LAPTM5 CTH RARRES2 ATP8B2 PTPN12 STAB1 CPB2 AK4 ADH1C CRYZ ADGRE5 ESAM CPPED1 ENG PLS1 CCDC102B MOXD1 APOC1 SPTSSB ATF5 NME1 IL7R ACSL4 HSD11B1 NOP10 AKR1C2 CCL14 C8orf33 GRK3 SPARC TMSB10 SERPINA3 MEF2C GOT2 CCDC80 ASS1 KLF2 TIMP2 C11orf96 LCN2 MARCKS MT-ND5 ABCC2 PTGDS AHSG ZNF331 SPRY1 ENTPD5 HPD A2M UQCRQ ITGB1 ID3 CRTAP DHCR24 EEF2 CMBL RASD1 TMEM204 CSF1R SFXN1 CXCL6 RDH11 BHMT2 DCN GATM FGB APOH MS4A6A GIMAP7 DEPDC7 FMO3 THBS2 TM4SF5 AKR1B10 CNN2 IQGAP1 EEF1A2 NQO1 ENY2 LECT2 ADA2 CKAP4 ADI1 SUCLG1 CCL5 TXNIP OASL ABCC3 TSKU TOB1 GLYATL1 ETFB BGN FMO5 ANGPTL2 RNASE1 GCLM SLPI ACAA1 C7 BHMT UGT2B10 SPTSSA LIPA AKR1C3 CYP2B6 WASF2 FXYD5 TDO2 CST3 CMTM3 MGST2 MXRA8 MPV17 SDHA RAP2A IFI27 EHHADH MGST1 STT3A FCRL5 IFIT3 COL1A2 PTRH2 HPX PPP1R3C UTP18 CES1 MT-ND1 CD52 VCAM1 BMP2 METTL9 CPVL UQCRB LTB ELOVL7 P4HB PNISR AHNAK AGRN MDH1 COL14A1 SPP1 GRAMD1A SORBS2 GADD45G HSD17B11 RXRA TM4SF4 SPINK1 ITGAX H1-2 PLA2G2A PHYH GSN NOP16 AJUBA FGA TMEM45A FDFT1 PNRC1 KCTD12 AMDHD1 TINAGL1 ITGBL1 MYOF MTSS1 LSR CAPN2 NAXD PECAM1 CFTR ARPC1B DERL3 FOXA2 ALDH3A2 RBM47 ETNPPL HSPB6 CXCL9 APOB SELENOF ALB HGF PDCD4 LENG8 CA2 HMGXB4 PTPA COL6A2 KLB BRI3 RASA2 LYZ CALCRL APLP2 SLC25A1 SLC22A1 MYH9 F13B ARG1 PDZK1IP1 GDF15 MYH11 PRDX2 CUL5 SDC1 ORM1 RRAS SLC27A5 PSAP JCHAIN RAB32 ITIH2 C1QBP PIPOX HAL CERS2 NPL ALDH2 TAGLN CXCR4 IFI30 IFI6 OSMR HYAL2 BBLN AKR1C4 ZFAND2A KRT8 SLC38A3 GPC3 LGMN MT-CYB FCGR2A SCD ACY1 TSPYL2 MMP7 INMT EMILIN1 UGT1A9 TTR FHL2 GSTA1 ANKRD1 F13A1 GMNN ABHD2 NPC2 ADAR CHST11 MMP14 STING1 GAS6 CES2 CLDN1 SP140L REG3A SPIN1 FGL2 NR4A1 CRP IKBKG ZEB2 KYNU CIRBP CXCL12 OXLD1 JAG1 SPI1 WDFY2 GRN CXCL10 GBE1 APOA1 CCNI CYP3A7 RGS5 GSTA2 FAHD1 C1QB FADS2 SDHB FBLN2 PXDN AEBP1
Column: Table1.xlsx-42-Supplemental_table_42_Differential_expressing_genes_of_HCC_cells_away_or_adjacent_to_immune_cells_in_ultradepth_sequencing

Genes (575): CD53 AK4 ST6GAL1 APOE ACP5 MGST1 SYNGR1 CD44 SAR1B FSTL1 ENTPD1 ID4 RELN TNXB HTRA1 SDS NDUFB10 MT-ND4 SPI1 PHGDH ARG1 TRIM16 TUFM PAM16 S100A6 INMT IL32 DIO1 MAOA DHCR7 MT-ND3 ANGPTL2 MMP7 MAFB CFTR CXCL8 VWA1 FOLR2 GC HAL VWF PSMC5 CES1 HGD CCDC80 PECAM1 ZFP36L2 THEMIS2 THY1 RDH11 LAMP2 SDC1 LRRC59 SLC44A2 HSD17B13 SRGN CCL19 SERPINA3 TGM2 MT-ND1 RESF1 STARD10 ANG CTSC HSPB6 TNS3 GCLM SLC17A3 BAIAP2L2 LRP1 POR MMP2 PON3 LTB MXRA8 MT-CYB GSTA1 SLC1A1 FMO3 HPX EEF2 MT-ND2 RELL1 GPX3 FGG IL18BP SDHB COL1A1 TOB1 GBP1 CCNI IFI6 ABCA6 H1-2 TINAGL1 SLCO1B1 SLC17A1 CXCL10 ENTPD7 TNFAIP2 OGA PDGFRA ITGB1 PLD3 L3HYPDH MOXD1 GDF15 HP COLEC11 ANXA4 KCTD12 GOT2 OASL MFAP4 MAP3K20 ALDOB DCDC2 KRT8 AEBP1 LAPTM5 ACSL4 EMP3 ELK3 HEBP1 FAM162A DCXR ACTA2 GADD45G PCK1 LOXL4 ACSS3 RNASE1 MARCKS SPIN1 HTATIP2 DEPP1 PEA15 PAH HMGCS2 ATF3 ZEB2 ADM RGS5 EFEMP1 BHMT2 IL7R AMDHD1 STAB1 GIMAP4 IFIT3 SEC23B IGFBP4 AGRN PTGIS AKR1C3 SPINK1 AMBP ETS1 SEPTIN8 FBN1 SLC27A5 COL4A1 PPP1R3C LMNA ALDOC FRZB CXCL6 MT-CO3 FCRL5 A2M EGR1 NHERF1 LMO2 LGMN RBMS3 TIMP1 KYNU APOBEC3C TMT1B MT1E C11orf96 ABHD2 TTLL12 EPAS1 TMEM204 ISG20 SPTSSB CIRBP CD74 COX6C PTP4A3 FBXO44 CYC1 HSPG2 BTG2 SERPIND1 TSC22D3 POLD2 SLC22A11 UBE2O TF JCHAIN IGFBP1 RAB5IF HMGCS1 S100A11 ADAMTS2 SPARC ENTPD5 OTC KLKB1 CYP2D6 CYP2E1 STAT1 FADS2 PIGR ELN PDZK1IP1 KRT23 PXDN GATM C1QC CYP2B6 MIF CDO1 UQCRC1 NDUFB9 NOTCH3 RASD1 FGL2 ACAA1 PTGR1 PLOD2 VCAN C1QA HGFAC CHCHD10 AKR1B10 SOD2 RIDA HCLS1 NOP10 DCUN1D4 SLC38A3 LPAR6 SAT1 PLTP ZFP36L1 PRDX1 SDHA MMP14 MYH11 CCL14 MAT1A ARHGDIB CLIC1 TPM2 RTKN CCL5 ABLIM1 PSMA7 C8orf33 ECHS1 MZB1 SMCO4 AQP3 VCAM1 WDFY2 RBP4 AFM PNISR CD163 CALCRL GSTA2 CSF1R C7 HPD VPS13D PLA2G2A P4HB CTH NUDC MDK SLC23A2 NME1 SNORC TAGLN TAT AOAH LUM GBE1 ISG15 UGDH FN1 FDFT1 ARID5B TSPAN6 SERPINA4 ENG TM4SF5 FNDC4 NOP16 SH3BGRL3 SERPINA5 IKZF1 YIF1B REG3A HGF LRRC20 ITGBL1 ADAMTS1 LTBP2 IL1R1 DHCR24 LEAP2 ANXA1 ACTB MT-ND5 F13A1 DPYSL2 GGCX ADH6 BHMT TIMP2 FCER1G CCN2 EMILIN1 HABP2 PDGFRB DECR1 IFIT1 COL1A2 FXYD5 PGRMC1 GSN TSPAN4 FCGRT APOM COL4A2 ERICH5 GSTP1 CPVL IFI27 PLPP3 PITRM1 CRTAP TMSB10 CHP1 EMP1 RBM47 TMSB4X LAMA4 SERPINE1 GALK1 LYZ GPNMB SLPI MPRIP NPC2 PLPP1 PC CPPED1 GOLM1 PTGDS ALB TTR LCP1 RNF11 CXCL9 KNG1 FBLN2 DERL3 ORM1 MYL9 SPON2 COL5A1 CLDN1 MT-ATP6 ACO1 CTSS CENPX PDCD4 CYBA CLU PIK3IP1 MT-ND4L CYBB CD34 UGT2B10 ALDH3A2 TMEM45A TDO2 CTHRC1 SOD3 OXLD1 PPT1 ACSS2 CRP TPCN1 MGP PSAP PCBD1 IGFBP7 ELOVL7 FGA ITGAX SH3BGRL GLS2 AHSG COL6A2 GSR ARL5B ITIH2 ADI1 CORO1A RDH5 NNMT CD14 LCN2 TGFBR2 HSPA4L NES ETNPPL CCDC102B ASS1 LAMA3 OSMR ANGPTL3 APOA1 SPP1 VAMP3 TIMP3 GRN FGB GRAMD1A GPT THBS2 GLUL ALDH1B1 DSP OCIAD1 CPS1 CNN2 SPRY1 LTBP4 CES3 BHLHE40 SLC7A2 KDR STK10 IGFBP5 ADH1C LEPR APOH ACOX1 APOA2 ITGB2 ATP5F1B PIK3R3 NAPA IER2 ERICH1 LBP RIN2 ACAA2 LIPA ADGRE5 FTL LGALS4 ANK3 IFI30 MTSS1 NDUFAF8 ACY1 UACA CHSY1 VIM C1QB LIME1 ATP5PD SFXN1 ETFB AKR1C2 COL3A1 COL6A1 DEPDC7 CA2 BDH1 FHL2 ABCB1 BMP2 COL6A3 AQP1 DCN IFT20 LASP1 ALDH1A1 YARS1 CYP3A7 CYP2C18 BGN CPB2 CST3 ADA2 MPEG1 MRC1 COL14A1 GPC3 CUX1 ENO3 LY96 PLEKHO1 MYH9 ANKRD1 GIMAP7 BST2 UGT2B4 C1QBP PLXND1 APOC2 C1QTNF1 CXCL12 METTL9 FOXA3 ZFP36 STING1 SLC22A1 JAG1 HSD17B11 SLC25A10 TMT1A MT-ND6 PEBP1 APLP2 HRG TXNDC5 LIMA1 NEURL1B KCNAB2 EPHX1 IKBKG SULF2 RAB32 COL5A2 SERPINF1 TM4SF4 IFT80 CP APOC3 ZNF274 PRAP1 ADGRG6 GMNN CRYZ CES2 CLTRN CCL20 IFIT2 ABCC2 TXNIP SLC38A2 CCL21 ABCC3 CARNMT1 ALDH2 CHI3L1 SPATS2L BAAT TSKU TYROBP STK17B RNF138 C4BPB UQCRFS1 CXCR4
Column: Table1.xlsx-43-Supplemental_table_43_Differential_expressing_genes_of_HCC_cells_away_or_adjacent_to_immune_cells_in_stardard_depth_sequencing

Genes (177): TM4SF5 MT-CO3 CD276 CRISPLD2 PEBP1 MGST3 TMEM161A ADAMTSL2 SQSTM1 HABP2 SERPINB8 HSD17B13 MT1X APOC2 TNFRSF12A DEPTOR APOA2 MGST1 ORM1 COL14A1 AKR1C2 DBI C5orf15 CYP2E1 PSME2 TRAM1 GPX3 HAMP FKBP5 CES1 BGN GDF15 CCT6A SERPINA3 JCHAIN MUC6 FGFR2 RAB11FIP4 FGL1 IGFBP7 COX6C PODN PTGDS RBP4 TMED5 ADH4 ALDH1B1 MT-ND2 GPX2 MT-ND6 LY6E EXD3 LMAN2 PHLDA1 TNFRSF10D AQP1 UGT1A1 HSD3B7 STT3A HRG PRKAB2 IFITM3 FN1 VIM MUC13 FAM50A TMEM45B SERPINA7 ANGPTL3 MT-ND4L AKR1B10 YWHAH ATRN SERPINA4 ABCC2 APOE ARG1 PTGR1 ANG TXNRD1 SERPIND1 ECHDC3 C7 IGFBP2 PLS1 PRDX1 MT-ND4 JUNB FGG HPD APOH THAP11 SPP1 APOC1 SERPINA1 IL32 TMEM176A APOB KLB GOT1 UGT2B4 TIMP2 DUSP1 IGFBP3 MT-ND3 SPINK1 FTH1 SOD2 CD74 CENPS RDH5 C4BPA HHEX MCRIP2 CADM1 SLC1A1 APOC3 RTP3 TKT CRP MT-ATP6 CDHR5 HMOX1 FGA F11R MT-CO2 CFB GRINA PTPRM WDR72 ID4 PDZK1IP1 MT-ND1 LRG1 SERPINC1 AKR1C4 BAAT TRIM15 PRAP1 RHOC DCN DEPP1 CFH ADIRF DGAT1 ITIH1 NR0B2 AEBP1 PEX14 FTL ANO6 PAH ALB GET1 LSS CNOT1 ALDH1A1 EPHX1 FST SHTN1 KRT8 CLU PDS5B HSPA1A ZBTB16 GPC3 RBP1 AMBP GC FGB IFI27 HSD17B8 NACC1 CAV2 CXCL12 MT-CYB RAD23B
Column: Table1.xlsx-44-Supplemental_table_44_Differential_expressing_genes_of_benign_liver_cells_away_or_adjacent_to_immune_cells_in_ultradepth_sequencing

Genes (94): ADIRF POLDIP3 BGN FGL1 CCT6A GSTO1 PRKCSH MUC6 EPS8 PTGDS CTSB FGG MT-CO2 CLU ZNF24 MT-ND4L C7 FGB ITIH1 DCN GSR GLTPD2 RTKN OTULIN HMGCR HAMP SERPINA1 TRIM25 PSMA4 LRG1 VIM SLC40A1 IFI27 GDF15 GCLM FN1 TXNRD1 CYP2E1 FEM1A PEMT SERPINB8 EPHX1 ANG RCC1L CDHR5 APOC2 MGST1 JCHAIN HABP2 APOA2 CTNNAL1 KLHL21 HSD17B6 IGFBP7 RBP4 HACD2 UFL1 FTL GPATCH2 MT-ND2 SPP1 CCL19 ACOT4 SERPINC1 ORM1 TM2D1 SPINK1 FGA ALDH1A1 CES1 AMBP ATRN APOE IFITM3 PSMA1 NUDC MT-ND4 BAAT HRG REEP6 CAV2 RHOC MUC13 TMED5 SQSTM1 CCM2 APOH PTGR1 RILP FTH1 PSMC6 TMEM14A CRP SYNGR2
Column: Table1.xlsx-45-Supplemental_table_45_Differential_expressing_genes_of_benign_liver_cells_away_or_adjacent_to_immune_cells_in_standard_depth_sequencing

Paper: PMC12170511
